Source: Rummagene, which extracts columns of genes from supplementary tables. Genes are given as human symbols even where the study used another organism, and not in the table's order.

Genes (35): ADCY5, ANK1, ANKRD55, ARAP1, CDKAL1, DGKB, FTO, GCKR, GLIS3, GRB14, HMG20A, IGF2BP2, IRS1, JAZF1, KCNJ11, KCNK16, KCNQ1, KLHL42, MAEA, MC4R, NOTCH2, PAX4, PEPD, PPARG, PRC1, PROX1, PTPRD, SLC16A11, SLC30A8, SPRY2, SRR, TCF7L2, TLE1, TP53INP1, ZMIZ1
Column: 12933_2019_930_MOESM1_ESM.docx-1-Locus
Caption: The ACS Genetic study is a prospective, observational cohort study that consisting of **1**  Additional file 1: Table S1. Criteria for diagnosis of STEMI, NSTEMI and UA. Table S2. Characteristics of 42 T2D SNPs and their associations with T2D (adjusted for age, sex and BMI). Table S3. The associations of severity of CAD in relation to unweighted GRS and GRS after excluding SNPs with pleiotropic effects. Figure S1. Distribution of the number of T2D risk increasing risk alleles (X-axis) and the percentage of T2D by the GRS. The columns and left Y-axis indicated the number of the participants according to different GRS; the dots and right Y-axis indicated the percentage of the T2D patients according to different GRS. Figure S2. Distribution of the number of T2D risk increasing risk alleles (X-axis) and the mean fasting glucose by the GRS. The columns and left Y-axis indicated the number of the participants according to different GRS; the dots and error bars indicated mean (± standard error) fasting glucose according to different GRS. Figure S3. Association of each T2D risk SNP and multi-vessel disease. Data were presented as OR and 95% CI. P values were calculated from logistic regression model with the severity of CAD as dependent variable and each SNP as independent variable in an additive genetic model after adjustment for age and sex. Figure S4. Regional association plots with association between rs1333049 and the severity of CAD. Associations of individual variants are plotted as -log10 P against chromosomal position. The right Y-axis shows the recombination rate estimated from the 1000 Genomes Project CHB and JPT data

Paper: PMC6784340
